Paper: PMC13639083
Gene lists read by software from the paper's tables and supplementary files (Rummagene). Names were converted to human gene symbols, whatever the organism studied; row order is not kept.

Column: 41467_2026_76382_MOESM4_ESM.xlsx-Figure_7A-Gene
Genes (344): ACSBG1 ACSL6 ACSM6 ACTL8 ADAMTS18 ADH1A ADH4 ADHFE1 AFP AHSG ALB ALPI AMY2A ANKRD1 ANXA8 ANXA8L1 APOA2 APOA4 APOB APOBEC2 APOH AQP4 ARX ASB11 ASGR2 ATP12A ATP4A ATP4B ATP6V1B1 B3GAT1 BEAN1 BMP3 BPIFA1 BPIFA2 C20orf204 C4BPA C8B CA1 CADM2 CALB1 CALCB CALML5 CAMK2B CAMP CBLIF CBLN1 CCBE1 CCKAR CCKBR CCL17 CCL7 CD5L CDH16 CDH2 CEACAM20 CEL CELA2A CELA2B CELA3A CELA3B CES2 CGA CHGB CHIA CHP2 CHST5 CHST9 CKB CKM CKMT2 CLCA1 CLCNKA CLDN8 CLEC2L CNKSR2 CNMD COL2A1 CP CPA1 CPA2 CPB1 CPN1 CPS1 CRTAM CT45A1 CT45A5 CT45A7 CTRB1 CTRB2 CTRC CUX2 CXCL10 CXCL11 CXCL13 CXCL9 CXorf49 CYP2C8 CYP2W1 CYP3A4 CYP4F2 DAZ2 DCAF12L1 DCAF4L2 DEFA3 DEFB103A DGKK DKK1 DLX5 DLX6 DMBT1 DNER DRD5 DRGX EEF1A2 EGF EGFR EN2 ENPP3 ENPP7 ESRRB ESRRG ETNPPL EYA1 F2 FBXL16 FDCSP FEV FFAR1 FGA FGB FGG FGL1 FNDC5 FOLH1 FOLR3 FRMD1 FSTL5 FXYD2 GAGE12J GAL3ST2 GAST GC GHRL GP2 GPER1 GPR155 GRHL3 GSTA3 GTSF1 GUCA1C GZMK H1-4 H1-5 HAP1 HBB HDC HLA-DQA2 HNRNPCL3 HORMAD1 HOXA10 HOXA13 HOXD13 HS3ST4 HSD3B2 HTR1E IDO1 IFNG IGF2 IGFBP1 IL21 IL36RN INHA ITIH2 ITLN2 KCNE2 KCNJ10 KCNJ16 KCNJ3 KCNK15 KCNK16 KCNK2 KHDC1L KLK15 KLK6 KRT23 KRT75 LDHC LEFTY1 LHFPL7 LHX5 LINGO2 LIPF LRP2 LVRN LY6G6D LYPD1 MAGEC1 MALRD1 MEP1A MEP1B MLN MS4A10 MTTP MUC12 MUC3A MYOC NANOS3 NAT2 NBPF12 NEU4 NEUROG3 NHLH2 NKX2-1 NKX6-3 NLRP7 NOTUM NPFFR2 NTRK2 NTS NXPE1 NXPH4 OBP2B ODAD4 OPRK1 OR2A4 ORM1 OTOP3 PAEP PAGE2B PAGE5 PAH PAX6 PCDH8 PCDH9 PCDHA5 PCP4L1 PCSK2 PGA3 PGA4 PGA5 PLA2G1B PLA2G2A PLA2G2D PLCXD3 PLPPR1 PM20D1 PMCH PNLDC1 PNLIP PNLIPRP1 PNMA3 PNPLA1 PPBP PPP4R4 PRAC1 PRR4 PRSS41 PTF1A PTGER3 RANBP3L REN RNASE10 RNF182 RPRM S100A7 SAA1 SAA4 SCGB3A1 SEMG2 SERPINA7 SERPINB11 SERPIND1 SFTPB SH3GL2 SHISAL2B SI SIGLEC11 SLC13A2 SLC15A1 SLC17A8 SLC1A2 SLC22A11 SLC26A3 SLC26A7 SLC28A1 SLC28A2 SLC2A12 SLC30A2 SLC38A4 SLC3A1 SLC6A19 SLC6A4 SMIM38 SMIM43 SMPX SOHLH1 SOHLH2 SP5 SP8 SPINK13 SPRR2E SSTR5 SSX2 SSX2B ST6GAL2 STRA8 STYXL2 SVOP SYCE1 SYCN SYNGR4 TAGLN3 THBS4 TKTL1 TMEM178B TMPRSS15 TNFRSF6B TRAT1 TRIM50 TRIM71 TRIM73 TRIM74 TRPM6 TTBK1 TTC29 UBE2QL1 UCHL1 UGT1A1 UGT1A8 UGT2B10 UGT2B17 UGT2B4 UPK3B VSNL1 VTN XPNPEP2 ZG16 ZIC2 ZIC5 ZNF385B ZNF560 ZNF713 ZNF722 ZNF98

Column: 41467_2026_76382_MOESM4_ESM.xlsx-Figure_7G-Variable
Genes (20): BTLA CD244 CD27 CD40 CD80 CD86 CTLA4 HAVCR2 HHLA2 ICOS ICOSLG IDO1 LAG3 LAIR1 PDCD1 PDCD1LG2 TIGIT TNFRSF8 TNFRSF9 TNFSF4
